Paper: PMC6189110
Gene lists read by software from the paper's tables and supplementary files (Rummagene). Names were converted to human gene symbols, whatever the organism studied; row order is not kept.

Column: 41416_2018_272_MOESM1_ESM.docx-3-Cytokine; 41416_2018_272_MOESM1_ESM.docx-5-Cytokine; 41416_2018_272_MOESM1_ESM.docx-6-Unnamed_0; 41416_2018_Article_272.nxml--Cytokine
Caption: DMSS database. A complete list of requested ICD-9 codes is presented in Supplemental Table **S1**  Supplemental Materials and Data
Genes (8): IL15 CCL17 CCL2 PGF HGF VEGFA IL10 IL7
